Paper: PMC12862770
Gene lists read by software from the paper's tables and supplementary files (Rummagene). Names were converted to human gene symbols, whatever the organism studied; row order is not kept.

Column: am5c23172.nxml-1-genes
Genes (9): BMP3, CCL2, CCR7, GAPDH, IL10, MMP13, MRC1, SPP1, VEGFA
